Gene lists read by software from the paper's tables and supplementary files (Rummagene). Names were converted to human gene symbols, whatever the organism studied; row order is not kept.

Genes (11): ATP5PF, F10, F11, F12, F2, F3, F5, F7, F8, F9, MAMLD1
Column: main.nxml-Table_1-Formulation

Genes (5): ATP5PF, F12, F3, F9, MAMLD1
Column: main.nxml-Table_2-Formulation; mmc1.docx-1-Code

Paper: PMC11180323
